Paper: PMC13807658
Gene lists read by software from the paper's tables and supplementary files (Rummagene). Names were converted to human gene symbols, whatever the organism studied; row order is not kept.

Column: v1.xml-Table_4-Gene; v1.xml-Table_1-Gene; v1.xml-Table_2-Gene; v1.xml-Table_3-Gene
Genes (5): EGFR, ESR1, MAPK1, PGR, PIK3CA
